Source: Rummagene, which extracts columns of genes from supplementary tables. Genes are given as human symbols even where the study used another organism, and not in the table's order.

Genes (7): ADSS2 ETV1 FRS2 HMG20A HS3ST2 MAT2B SLC25A46
Column: ijmsv19p1275s1.xlsx-Additional_Table_4-Additional_Table_4_The_mTF-up_miRNA-_down_gene-gTF_regulatory_network
Caption: Supplementary tables  Click here for additional data file

Genes (103): AHR ALX3 ARNT ASCL2 ATF6 BARHL1 BCL6 BCL6B CCDC6 CDX1 CDX2 CEBPA CEBPD CEBPG CEBPZ CNOT3 CPEB1 CREB1 CRTC2 CRX DBP DLX2 DLX3 DLX5 DMBX1 E2F1 E2F3 E2F4 EGR1 EGR2 EGR3 ELF1 EMX1 EMX2 ETS2 FOXD3 FOXF1 GLIS3 GTF2IRD1 HNF1A JUN KLF12 KLF6 NFE2L1 NR2C2 NR2F1 POU3F2 POU3F3 REPIN1 REST RFX4 RHOXF1 RUNX1 SATB1 SMAD2 SMAD5 SOAT1 SOX10 SOX18 SOX2 SOX4 SP4 SPI1 SPIB SPIC SREBF1 SREBF2 SRY STAT1 STAT3 TBP TCF3 TCF4 TEAD1 TEAD2 TEAD3 TEAD4 TWIST1 UNCX USF2 USP7 WT1 YBX1 YY1 ZBTB18 ZBTB44 ZEB1 ZNF155 ZNF225 ZNF23 ZNF273 ZNF333 ZNF407 ZNF419 ZNF679 ZNF692 ZNF721 ZNF773 ZNF823 ZNF836 ZXDA ZXDB ZXDC
Column: ijmsv19p1275s1.xlsx-Additional_Table_4-Unnamed_2
Caption: Supplementary tables  Click here for additional data file

Genes (92): AGRN AHR ALX3 ARNT ATF1 ATF2 ATF4 ATM BACH2 BARHL1 BARHL2 BCL6 CDX1 CDX2 CEBPA CEBPD CEBPZ CPEB1 CRTC2 DBP DLX2 DLX3 DLX5 E2F3 EGR1 ELF1 ELK1 ESRRA ETS1 ETS2 FOXD2 FOXD3 GCM1 GTF2IRD1 HNF1A JUN KLF12 KLF5 KLF6 NFE2L1 NKX2-1 NR2F1 POU3F3 PRRX1 REPIN1 RUNX1 RUNX2 RUNX3 SALL2 SATB1 SOX4 SOX5 SOX6 SP1 SP2 SP3 SP6 SPI1 SPIB SPIC SRY STAT1 STAT3 TCF3 TCF4 TEAD2 TEAD3 TFAP2C THAP1 TTF1 TWIST1 USF2 USP7 WT1 YY1 ZBTB14 ZBTB3 ZBTB44 ZBTB7B ZEB1 ZIC1 ZIC3 ZNF195 ZNF333 ZNF57 ZNF599 ZNF641 ZNF682 ZNF860 ZXDA ZXDB ZXDC
Column: ijmsv19p1275s1.xlsx-Additional_Table_5-Unnamed_2
Caption: Supplementary tables  Click here for additional data file

Paper: PMC9346390
